Gene lists read by software from the paper's tables and supplementary files (Rummagene). Names were converted to human gene symbols, whatever the organism studied; row order is not kept.

Genes (20): ADH1B AFM ANXA10 C7 CDC20 CLEC1B CYP2C9 DNASE1L3 FCN3 GHR IGFALS KLKB1 LCAT RDH16 SLC10A1 SLC22A1 SPP2 TAT TOP2A VIPR1
Column: CMMM2022-6881600.nxml--Gene
Caption: analysis on 55 DEmRNAs and selected 20 genes noticeably associated with HCC patients' prognoses (**Table 1**)  Univariate Cox regression analysis screened genes that were significantly associated with the prognosis of HCC patientsCDC20LCATDNASE1L3GHRCYP2C9ANXA10SPP2SLC10A1SLC22A1AFMTATADH1BKLKB1VIPR1TOP2ARDH16CLEC1BFCN3C7IGFALS

Paper: PMC9303125
